Paper: PMC13796376
Source: Rummagene, which extracts columns of genes from supplementary tables. Genes are given as human symbols even where the study used another organism, and not in the table's order.

Column: Supplementaryfile1.docx-0-Target; Supplementaryfile1.docx-1-Target
Genes (10): SLC17A6, SLC17A7, SLC17A8, SLC17A9, SNAP25, STX1A, STX1B, SYT1, VAMP1, VAMP2
